Paper: PMC9612520
Gene lists read by software from the paper's tables and supplementary files (Rummagene). Names were converted to human gene symbols, whatever the organism studied; row order is not kept.

Column: fneur-13-1000940.nxml--Unnamed_5
Caption: randomized to receive either transspinal-TMS (N = 7) or TMS-transspinal (N = 6) PAS (**Table 1**)  Participant characteristicsC4-5C5-6T12T11C4C5T8C7
Genes (5): C5, CD6, C7, C4A, CD2
